Paper: PMC3333890
Gene lists read by software from the paper's tables and supplementary files (Rummagene). Names were converted to human gene symbols, whatever the organism studied; row order is not kept.

Column: supp_gkr1290_nar-02443-v-2011-File005.xls-Table_S5-Symbol_1
Caption: Supplementary Data
Genes (405): PPIF TMEM87A CHD1 SLC12A2 SQSTM1 LIMCH1 KRT85 SNX15 PURA RAVER2 PNP RASSF5 CEBPA CDKN1C DHFR HYAL3 ANPEP PHLDB2 PTPRK KIT NFIC DVL2 ATL3 ACVR1B HOXC8 DNAJC1 TMEM43 TPPP3 GNAI3 MAP2K7 LDLRAP1 EYA4 ATG9A EGFR PTGS2 ALDH9A1 PARP16 TNFRSF10B STX2 VTI1B TMEM248 CDK6 CAMTA1 UHRF1 MAD2L2 TMEM41B TSC22D4 RTN4 HNRNPM OAF ZBTB10 THBS1 CDK4 CCN2 PSAT1 TNFSF9 TUBB6 MYO10 NT5E AK2 ZNF790 PTRH1 USP48 ASPRV1 SACK1H CBFB SP1 STX7 GALNT7 HIPK3 MYCN FGF2 ITGA2 SNAI2 MET PTGFRN ABTB1 SLITRK1 TSKU ZNF385A UBE2S CCND1 PGM1 SLC7A1 ACAA2 GNG10 AHR SLC22A5 TMEM263 NEK6 GNL3L NAPG STX10 NME4 P4HA2 ABHD5 SMAD5 DMTF1 PTPN12 STRN E2F1 ARHGAP29 CDKN1A GSN CCN1 SERPINE2 SLC7A11 LMNB2 FNDC3B PPP3CA NUCLEOLIN FOXA2 FXR2 ARID4B TMED2 PANX1 SURF4 MAPK1IP1L RB1 SLC25A22 GINM1 SHOC2 ANXA8L1 ELOVL5 G3BP1 NEK9 RARS1 ARHGEF1 CDC14B NPR3 BTG3 TEAD1 NUCB1 SEC11A ABCF2 SLC38A1 STOM MPHOSPH9 SLC15A4 CDCA7L CEMIP2 TMEM109 ATRX PEX11B DRAM1 MTMR6 LRRC58 PKMYT1 SLC12A4 SRPRA VEZT GFPT1 CDKN1B ELMOD2 CERS2 RBL2 USP49 LYPLA2 MRPL20 TJP2 GALNT1 SLC38A2 YIF1B CD164 SERPINB6 POLR3G PAFAH1B2 PPP1R13L GNAI2 LUZP1 LRRC1 QSER1 CREB3L2 RYK DFFB KLHL24 SEC24A SWAP70 ZNF622 CDKN2A MAT2A PEDS1-UBE2V1 DOCK7 GTPBP8 ITGB1 CPNE8 LAMC1 PTPA PHF19 TGFBR2 SUCLG2 MYLIP F2 NECAP2 MAGT1 SYCP1 PODXL CYP1B1 ZCCHC24 TMED10 ARHGDIA SPDL1 C1orf56 PKM NCOA3 DEPDC1 HOXA7 CASP9 TLCD3A ARFIP1 ABHD10 TMED7 IDH1 AP1M2 ACTR8 KCNE1 TNFRSF21 KCNN4 PAPSS2 RFT1 DNM2 TRIP11 APEX2 ARID3A SLC50A1 CEP72 ECI2 GMCL1 KPNA3 MAN2A1 AJUBA OSBPL8 RAB30 KATNA1 PTBP1 ITPRID2 TLN1 ARID3B UHMK1 POU4F2 E2F3 MYH9 PPP2R5C NIBAN2 HES1 ANKRD27 ELF4 CTDSP1 B4GALT1 SLC4A10 HADH TOM1L1 BLOC1S6 SLC7A6 APLN DHCR24 RHEBL1 AP2A1 NCEH1 HOXD8 BCL2 KANK1 SEC62 UBE4A MPDU1 SLC30A7 SHLD2 PTTG1IP TMCO1 RBMS1 TOR2A ATAT1 RBM47 PRPF40A CACNA2D1 TTC7A BACE1 ENTPD4 PLOD3 NHERF2 CDCA7 ZEB2 SLC17A5 CHST14 F11R DLL1 WNT5A POGLUT3 GFM1 TOMM34 ADSS2 VPS37C NAA15 ERBB2 PLK1 UAP1 MAPK14 GPD2 ENDOD1 SRPRB INO80C DCTD RARG DNAJB4 LAMTOR5 HARS1 TMEM59 EIF4E DNAAF10 HMOX1 HTATIP2 FAM177A1 LMNB1 SYNGR2 TUBA1A CDK5RAP1 HOXB8 SLC4A7 UTP15 GSTM4 CTDSP2 TXN2 CXCL12 RAD23B ZBED3 CPNE3 VAMP3 LRRC8C TPM3 SLC16A3 SMCO4 DTD1 IQGAP1 MDFIC TMED3 MBNL1 CNOT9 SPTLC1 MLLT1 RELA WDR82 NT5C3A ELOVL1 ERBB3 TRIM29 IGF2R PGRMC2 DDX19B SYPL1 SRF RABL6 SLC16A1 FRG1 CAV1 ATP6V0E1 RNPEPL1 SEC23A ARAF MTPN ADPGK CD59 HADHB CHORDC1 LAMTOR3 RDH10 CHSY1 SLC38A5 ATP2A2 HEBP2 GPAM CTNND1 AHRR CLDND1 TARBP1 PISD SLC25A30 NOTCH1 NOTCH2 JUN LTN1 TWIST2 THEM4 PPT2 RAB27B CDCP1 DUS1L ONECUT2 PTBP2 EZH2 NUFIP2 SERP1 AGO3 LIN28A FCHO2 TMBIM1 LITAF GAS2L1 IPO4 IFRD1 PLP2 ACP2 CA12 ARPC1B TNFAIP2 HCN2
